Paper: PMC12796401
Source: Rummagene, which extracts columns of genes from supplementary tables. Genes are given as human symbols even where the study used another organism, and not in the table's order.

Column: 41598_2025_Article_31062.nxml-Table_3-Index; 41598_2025_Article_31062.nxml-Table_4-Index; 41598_2025_Article_31062.nxml-Table_5-Chemokine; 41598_2025_Article_31062.nxml-Table_6-Chemokine
Genes (5): CCL24, CXCL2, CXCL13, CXCL12, CCL13
